Paper: PMC6145688
Gene lists read by software from the paper's tables and supplementary files (Rummagene). Names were converted to human gene symbols, whatever the organism studied; row order is not kept.

Column: oncotarget-09-33170.nxml--Gene
Caption: (Invitrogen) using the SYBRH Green PCR kit (Life Technologies). Quantifications were normalized to corresponding L3**2**  List of primersLPAR1RvLPAR2<LPAR3LPAR4LPAR5LPAR6SDC1SDC2SDC3SDC4GPC1GPC2GPC3GPC4GPC5GPC6L32H
Genes (15): GPC1, GPC2, GPC3, GPC4, GPC5, GPC6, LPAR1, LPAR2, LPAR4, LPAR5, LPAR6, SDC1, SDC2, SDC3, SDC4
